Source: Rummagene, which extracts columns of genes from supplementary tables. Genes are given as human symbols even where the study used another organism, and not in the table's order.

Genes (50): ANKS1A, AQP1, CASS4, CELSR1, CMPK2, EFHD1, EIF2AK2, EPHA2, GABBR1, GDF6, GSG1, HERC5, HERC6, IFI27, IFI44, IFI44L, IFI6, IFIH1, IFIT1, IFIT2, IFITM1, IRF7, ISG15, LRP4, LY6E, MCAM, MX1, MX2, MYH1, MYH2, MYOZ2, NGFR, NPAS1, OAS1, OAS2, OAS3, OASL, PKP2, PLEKHA4, PLSCR1, PNPT1, PPM1K, RIGI, RSAD2, SAMD9, TRIM14, UNC93B1, USP18, VSIR, ZBP1
Column: media-2.docx-0-Gene

Genes (51): A2M, ACTA1, ADAMTSL1, APOL1, APOL2, APOL3, APOL4, C2, C4A, C4B, CD274, CD74, CSF1, CSRP3, CTSS, CXCL10, CXCL9, DCN, GBP1, GBP2, GBP4, GBP5, GLUL, GREM1, HLA-DPA1, HLA-DRB1, HSD3B7, ICAM1, IDO1, IFI30, IL18BP, IL32, IRF1, KLHDC7B, MYH6, MYH7, MYL3, NRAP, PLAAT4, PLAU, PSMB10, PSMB9, SBK2, SECTM1, SERPING1, SLC2A5, TAP1, TGM2, TNFAIP2, VIM, WARS1
Column: media-2.docx-1-Gene

Genes (105): A2M, ACTA1, ADAMTSL1, ANKS1A, APOL1, APOL2, APOL3, APOL4, AQP1, C2, C4A, C4B, CAMKV, CASS4, CD274, CD74, CELSR1, CMPK2, CSF1, CSRP3, CTSS, CXCL10, CXCL9, DCN, EFHD1, EFNA3, EIF2AK2, EPHA2, GABBR1, GBP1, GBP2, GBP4, GBP5, GDF6, GLUL, GREM1, GSG1, HERC5, HERC6, HLA-DPA1, HLA-DRB1, HSD3B7, ICAM1, IDO1, IFI27, IFI30, IFI44, IFI44L, IFI6, IFIH1, IFIT1, IFIT2, IFITM1, IFNB1, IFNG, IL18BP, IL32, IRF1, IRF7, ISG15, KLHDC7B, LRP4, LY6E, MCAM, MX1, MX2, MYH1, MYH2, MYH6, MYH7, MYL3, MYOZ2, NGFR, NPAS1, NRAP, OAS1, OAS2, OAS3, OASL, PKP2, PLAAT4, PLAU, PLEKHA4, PLSCR1, PNPT1, PPM1K, PSMB10, PSMB9, RIGI, RSAD2, SAMD9, SBK2, SECTM1, SERPING1, SLC2A5, TAP1, TGM2, TNFAIP2, TRIM14, UNC93B1, USP18, VIM, VSIR, WARS1, ZBP1
Column: media-2.docx-2-Gene; media-2.docx-3-Gene

Paper: PMC13803251
